Paper: PMC10911247
Source: Rummagene, which extracts columns of genes from supplementary tables. Genes are given as human symbols even where the study used another organism, and not in the table's order.

Column: TEMI_A_2322649_SM0962.docx-2-Gene_name
Genes (5): BUB1 BUB3 MT-CYB SOD1 SOD2
